Paper: PMC8953252
Gene lists read by software from the paper's tables and supplementary files (Rummagene). Names were converted to human gene symbols, whatever the organism studied; row order is not kept.

Column: materials-15-02095.nxml--Protein
Caption: (dilution 1:5000 in TBST for 2 h). Antibodies and their dilutions are shown in **Table 1**  List of antibodies used in western blotCASP3COL1A1RUNX1RUNX2OPNΒ-ACT
Genes (5): RUNX1 COL1A1 RUNX2 CASP3 SPP1
